Paper: PMC10654741
Gene lists read by software from the paper's tables and supplementary files (Rummagene). Names were converted to human gene symbols, whatever the organism studied; row order is not kept.

Column: 41467_2023_43279_MOESM7_ESM.xlsx-Figure_S7-Unnamed_3; 41467_2023_43279_MOESM7_ESM.xlsx-Figure_S7-Unnamed_5
Caption: Source Data
Genes (6): C6 C7 CD80 ACKR2 NDUFA2 UBA7
